Paper: PMC10590909 (part 2 of 4)
Gene lists read by software from the paper's tables and supplementary files (Rummagene). Names were converted to human gene symbols, whatever the organism studied; row order is not kept.

Column: Table_5.xlsx-Table_S5_GSEA-ABCG2
Caption: Click here for additional data file
Genes (149): ACSM3, ACTN4, ADH1C, ADRB1, AGXT, AHCYL1, AK1, AKT1, AKT2, AKT3, ALDH3A2, ALDH7A1, ALDH9A1, ALDOC, ALG10B, AP4B1, ARPC3, ATP12A, ATP1A4, ATP1B4, ATP6V0D1, AXIN1, B3GAT3, B4GALT4, B4GALT7, BCKDHB, BRAF, C9, CA13, CACNA1D, CASP3, CBS, CCL25, CDC14A, COX8C, CXCL14, CYP11B2, CYP1B1, CYP2C19, CYP3A7, DCTN5, DDX6, DERA, DTX2, DUSP16, FAU, FGFR1, FMO2, FZD9, GALNT12, GAMT, GGCT, GK2, GNA11, GNA13, GRIN2B, H3-4, HACD2, HEXB, HK2, HLA-DQA2, HLA-E, HMOX1, HSD11B2, HSD17B4, HSPA1B, IFNA13, IFNA21, IFNA6, IKBKB, IL12B, IL7R, ISYNA1, ITGA3, ITGA4, ITGA5, JAK1, LAP3, MAP3K1, MAPK10, MAPK11, MAPK12, MAPK13, MAPK3, MBOAT1, MCM6, MDH1, MDM2, MGST2, MLST8, MT-CO2, MYL12A, NDUFA1, NFKB1, NFKBIB, NME4, NOS1, NRAS, NT5E, OR4N5, PAK6, PCNA, PDX1, PGM1, PIGX, PIP4K2B, PLA2G10, PLA2G2A, PLA2G2C, PLA2G5, PLA2G7, PNLIP, POLD1, POLD2, POLR3A, PRNP, PSMD2, PTH1R, PTK2, PYGB, RAB23, RAC2, RAG2, RBL2, RBM17, ROCK1, RPA4, RXRA, SEC61A1, SEMA3G, SIGLEC1, SMPD2, SMS, SOS1, STAM, STAT5A, TAF7, TAS2R1, TGFA, TNFSF11, TRMT11, TUBB3, UBE2D4, UGT1A1, UGT2B11, UGT2B4, ULBP3, WARS2, YKT6

Column: Table_5.xlsx-Table_S5_GSEA-ABCC4
Caption: Click here for additional data file
Genes (151): A2M, ACAD8, ACTG1, ADH4, AGMAT, AHCYL2, AKR1B1, AKT1, AKT2, AKT3, ALDH3A2, ALDH3B1, ALDH7A1, AOC1, AP3B1, APOA5, ASMT, ATP1B1, AVP, AXIN2, B3GAT2, BAX, BID, BRAF, BTRC, C7, C9, CACNA1E, CADM1, CASP6, CD79A, CHP2, CRAT, CSNK1A1, CTBP1, CTH, CYP11B1, CYP2C8, DCP1A, DGAT1, DLAT, EDNRB, EMD, ENPP7, ERBB2, EXO1, FCGR3A, G6PD, GAD2, GALNT2, GLUL, GRB2, GSTM3, GTF2H1, HEXA, HK3, HLA-A, HLA-DPB1, HLA-DQB1, HMOX2, HSD11B1, HSPA2, IAPP, IFNA14, IFNA6, IFNA7, IL12A, IL23A, INPP5J, IQGAP1, ITGA11, ITGA2B, ITGB1, ITPR3, KCNB1, KCNQ1, KMT5B, LDHAL6B, MAML1, MAP2K1, MAP2K2, MAPK11, MAPK13, MCM5, MDM2, MGST1, MGST3, MME, MMP9, MSH6, MT-ATP6, MT-CO1, MTAP, MUS81, NADK, NFKBIA, NFKBIB, NME1, NME1-NME2, NRAS, OR2L3, PFN1, PIGA, PIWIL4, PLA2G2D, PLA2G2F, PLA2G6, POLD2, POLR3G, PRKCG, PRKX, PRPF38B, PRSS3, PSMD3, PSPH, PTGS2, PYGB, PYGM, RAC3, RAG1, RAPGEF1, RB1, RELN, RPA4, RPSA, RXRA, SCIN, SKP1, SLC9A3, SMAD4, SNAP23, SNCAIP, SPP1, SRP72, ST3GAL3, STT3B, TACR1, TARS3, TCF7, THY1, TNFRSF17, TNFRSF1B, TP53I3, TPM2, TPO, UBOX5, UGT1A1, UGT2A3, UGT2B17, VAV1, WNT4

Column: Table_5.xlsx-Table_S5_GSEA-ABCC5
Caption: Click here for additional data file
Genes (146): ACACB, ACSM4, ADCY4, ADH4, ADIPOR1, AGXT, AK2, AKT1, AKT2, AKT3, ALDH7A1, APAF1, ARF1, ARPC2, B3GALT2, B4GALT2, BET1L, C1QB, CACNA1B, CALML5, CCL14, CD3D, CR1, CREB3L2, CSF2, CSNK1G2, CTBP2, CTF1, CTH, CTNNA1, CYP2B6, CYP2C9, DDB1, DEGS1, DSC2, ECHS1, ERBB3, ERBIN, EXTL1, FCGR3A, FMO3, GALNT3, GLYCTK, GOT1, GPLD1, GRIN2C, GSTM2, GUCY1A2, HK1, HK2, HLA-DMB, HLA-DQA1, HLA-G, HSD17B6, IFNA16, IFNA7, IKBKB, IKBKE, IL11RA, IL1A, IL2, INPP5K, ITGA11, ITGA3, ITGA7, KIR2DS5, KLHL9, KRAS, LAMP3, LARS1, LDHAL6B, MAN1A2, MAP2K1, MAP2K2, MAPK1, MAPK13, MAT2B, ME2, MGST3, MT-ATP8, MT-CO2, MT-CO3, NEFM, NFKBIA, NFKBIE, NHERF2, NIT2, NME2, NNMT, NOS2, NR5A2, NRAS, NTRK1, OGDHL, OR4K17, PAOX, PDGFRB, PFN2, PGF, PGM1, PIKFYVE, PLA2G12B, PLA2G2A, PLA2G2E, PLA2G4A, PLCD3, PLPP1, PMAIP1, POLA2, POLE, POLR3B, PRF1, PRG2, PRKX, PRSS2, PSMC6, PYGM, RASGRP3, RB1, RBL1, RPS16, RPS6KB1, RPS6KB2, RXRB, SEMA3F, SMAD3, SRP68, STAT5B, STAT6, SUCLG1, SUV39H1, TACR2, TAF6L, TAS2R16, TGFB2, THOC1, TOP3A, UCP1, UGT1A3, UGT1A4, UGT2B11, VAV2, WASF3, WNT10A, WNT9B, ZCCHC7

Column: Table_5.xlsx-Table_S5_GSEA-ABCA12
Caption: Click here for additional data file
Genes (137): ACOX2, ACTG1, ADCY3, ADH5, AK4, AKT1, AKT2, AKT3, ALDH3B2, ALDH9A1, ALDOA, ALG10, ASH1L, ATP5PD, ATP6V0A4, ATP6V1F, AXIN2, B3GALT1, BRAF, C1QA, C8G, CCL15, CD19, CD3E, CD81, CDK4, CLDN20, CLTCL1, COX5B, COX7B, CSNK1E, CTBP2, DLD, DSG2, ENO1, EXOC3, EXTL2, F12, FCGR2A, FGFR2, FLT1, FTCD, GAA, GALNT17, GOT1, GRB2, GRIA2, GSTA3, GSTM5, GTF2F2, HK1, HLA-DMA, HLA-DPA1, HLA-G, HMGCS2, HSD17B7, IFNA8, IKBKB, INPP5K, ITGA5, ITGB2, LAMC2, LDHA, LPL, MAP2K2, MAP3K7, MAPK13, MAPK3, MAT2A, MCM7, MLYCD, MYC, MYLK, NCOR2, NEIL3, NFKB1, NFKB2, NME3, NODAL, NPY5R, NRAS, NUCLEOLIN, OR2L8, PAK6, PC, PDPK1, PDX1, PIDD1, PIGC, PIK3R5, PIKFYVE, PKLR, PLA2G10, PLA2G12A, PLA2G2A, PLPP2, PLRG1, POLE2, POLR2A, POLR3C, PPOX, PRKAG2, PRKX, PSMD1, PTGS1, PTGS2, PYCR1, PYGL, RAB11B, RAC3, RAD54B, RNASE3, RPL27, RXRG, SARDH, SEPTIN5, SGPP1, SKP1, SKP2, SMAD3, SPHK1, STX18, SYNJ1, TAS2R4, TGFB1, TKTL1, TPM1, TSC1, TUBB2A, UBR5, UGT1A10, UGT2A3, UGT2B15, UGT2B17, VARS1, VPS37D, WNT9A

Column: Table_5.xlsx-Table_S5_GSEA-ABCG1
Caption: Click here for additional data file
Genes (141): ABL1, ACTN1, ADCY2, ADCY3, ADH5, AKT1, AKT2, AKT3, ALDH1B1, ALDH3A2, ALDH4A1, ALDH9A1, ALDOC, ALG11, AMDHD1, AMT, ARNT, ARRB2, ASS1, ATP1A1, ATP6V0A4, ATP6V0E2, BMP8A, CACNA1C, CASP3, CASP5, CCDC12, CCKAR, CCL14, CCL28, CNOT4, COL5A1, COP1, COX8C, CR2, CTBP1, CTNNA1, CTNNBIP1, CTSL, CYP2A13, CYP2C19, DMD, EHHADH, ERCC1, EXTL3, F13A1, FBXW11, FCGR2B, FCGR3A, FGFR1, FTH1, GADD45A, GALNT1, GNAI1, GOSR1, GRIN2D, GSTA1, GSTM1, GTF2F1, HK3, HLA-DPB1, HLA-DQA2, IFNA10, IKBKB, IKBKE, IL12B, IL1A, IL24, IL4, IMPA1, IQGAP3, ITGA2B, ITPR3, KIR3DL1, KMO, LAMC1, LDHA, LDHAL6A, LPCAT3, MAP2K2, MAP3K7, MAPK14, MAPK3, MARS1, MDH2, MDM2, MS4A1, MT-CO1, MTR, MYL12A, NCR1, NDUFA2, NEU4, NFKB1, NFKBIA, NFKBIE, PARS2, PDPK1, PECAM1, PEX11G, PFKP, PIP5K1A, PLA2G2C, PLA2G4A, PLA2G4B, PLA2G5, PLCD4, PLTP, POLA2, POLD1, POLR3C, POLR3F, PRSS1, PSMC4, PYGL, RAC3, RFXANK, ROBO3, RPS17, SCNN1G, SDHA, SEM1, SETD1B, SLC1A2, SMAD1, SMAD3, SMAD4, SOS1, ST8SIA1, STX4, TCF7, TDG, TGFA, TPM3, UBE2G2, UBE3A, UGT1A1, UGT1A8, UGT2A3, UGT2B11, ULK2

Column: Table_5.xlsx-Table_S5_GSEA-ABCB4
Caption: Click here for additional data file
Genes (134): ABCB9, ABL2, ACACA, ACOX3, ADCY1, ADIPOQ, AIRE, AKT1, AKT2, ALDH18A1, ALDH3A2, ALDOB, ALG8, APEX2, ASPA, BEX3, BRAF, C1QC, C8B, CAB39, CACNA2D3, CAD, CALML5, CANT1, CASP3, CBS, CCKBR, CD22, CDH1, CGA, CHDH, CHP2, CNOT7, COL4A6, COX7A1, CUL2, CYP2C8, DAAM2, DGKQ, DLAT, DMD, DNALI1, DOT1L, DVL3, ENO1, F11, FCGR2B, FGF14, FLT3, GALT, GLA, GNAI2, GNB3, GPI, GSK3B, GSTA2, GTF2E2, HCST, HEMK1, HLA-DPB1, HLA-DQA1, HMGCS1, IFNA13, IFNA17, IKBKB, IL12A, IL5, IMPA2, IRS2, ITGA7, ITPKA, ITPR3, JAK1, JAM2, KIR3DL2, KRAS, LAMB2, LTBR, MAGOHB, MAP2K3, MAPK1, MAPK13, MAPK3, MARS2, MYC, MYL6, NCK1, NDUFA3, NEFH, OR11G2, PAFAH1B2, PCCB, PDPK1, PERP, PIK3R5, PLA2G2A, PLA2G2F, POLD1, POLD2, POLR2D, POLR3G, PRKACA, PSENEN, PSMB3, RB1, RPL26, RPS6KA2, RPS6KB2, SEC61G, SMAD4, SNAP25, SOS1, SPRED1, ST3GAL2, STAG1, STAT5A, SUCLA2, SUCLG1, TCF7, TCF7L2, TFRC, TNFRSF1A, TOP3B, TUBA3D, UBE2G1, UBE2R2, UGT1A3, UGT1A4, UGT1A7, UGT2A3, UGT2B10, UGT2B11, VPS28, WNT9B

Column: Table_5.xlsx-Table_S5_GSEA-CFTR
Caption: Click here for additional data file
Genes (131): ACACB, ACER1, ACSL5, ACTG1, ADCY3, ADH1A, AKT2, ALDH2, ALDH5A1, ALDH7A1, ALG2, ALOX12, AMACR, AMPD1, AP1B1, ATP1A3, ATP6V0A2, ATP6V1H, C8A, CACNA1C, CACNA1D, CACNA2D3, CALML5, CARS1, CASP3, CBS, CCL15, CD22, CD79A, CD79B, CFL2, CHMP2B, COP1, COX7A2, CSNK2A1, CTLA4, CYP2C9, CYP3A7, ETNK2, FGF17, GAD1, GADD45G, GNE, GRB2, GRIA1, GSR, HIBCH, HLA-DQB1, HLA-DRB4, HLA-G, HSPA1A, HSPA8, IFNA14, IKBKB, IL10, ITGA11, ITGA5, ITGB7, ITPA, ITPKB, JAG2, JAK2, LAMB3, LCMT1, LIG3, LRP1, MAP2K1, MAPK1, MAPK12, MAPK3, MAT1A, MDH1, MDM2, MTMR7, NCK1, NCR2, NDUFA1, NFAT5, NFATC4, NOD2, NPY1R, NSD2, NTSR1, OR11L1, PIAS2, PIGR, PIK3R5, PIP5K1A, PKM, PLA2G12B, PLA2G2D, PLA2G4A, PLA2G4E, PLA2G5, PLK1, POLD2, POLR2C, POLR2L, POLR3B, POLR3F, PRKACB, PRKX, PSMC5, PTK2, RAC1, RNASEH2A, RPL24, RPS6KA3, RXRA, SAT1, SHH, SMAD2, SMAD4, SSBP1, ST3GAL1, SUCLA2, TAF4B, TBL1XR1, TCF7L2, TENT4A, TKFC, TLR5, TNFRSF1A, UGT1A1, UGT1A4, UGT2B15, UGT2B7, USE1, VEGFD, WARS2, WNT7A

Column: Table_5.xlsx-Table_S5_GSEA-ABCB1
Caption: Click here for additional data file
Genes (132): ADCY2, ADCY3, ADH1A, AHCYL2, AKT3, ALDH5A1, ALDH7A1, AMPD3, ASS1, ATP1A2, ATP6V0D1, B4GALT5, BTRC, CAB39L, CACNA1D, CAMK2A, CFL1, CLDN18, COX4I1, COX8C, CSF2, CTH, CTSK, CYP2C9, CYP3A7, DGKB, DLD, DNM2, DPAGT1, DVL2, EHHADH, EI24, EIF4G2, EMD, EXOSC8, F13B, FGF16, FLT3LG, FMO5, FYN, GFUS, GNG3, GOT2, GSS, GSTA4, GZMB, HDC, HLA-DQA1, HLA-DRB1, HLA-DRB5, IARS1, IFNA21, IL2, ILK, INSR, IRS2, ITGAV, ITGB1, ITPK1, JAK3, KIR3DL1, KIT, LAMC1, LEPR, LPCAT2, LSM7, MAP2K1, MAP2K5, MAP2K6, MAP2K7, MAP3K7, MAPK1, MAPK13, MAPK14, MAPK3, MMP7, MMUT, MT-CO3, MVB12A, MYC, NAGK, NAGS, NFATC4, NFKB1, NPY2R, NUDT2, OR5P2, PDE3B, PDGFRB, PEX5, PFKP, PIK3R5, PIP5K1B, PLA2G12B, PLA2G1B, PLA2G4A, PLPP1, POLE, POLR1H, POLR3F, PRF1, PRKACG, PRKX, PSMD14, RASSF1, RB1, RBX1, RELA, RFXANK, RPL29, SELL, SEMA6D, SLC8A1, STAT5B, STX5, SUCLG2, SV2C, TAF6, TCF7L2, TIRAP, TNFRSF13B, TRIM37, UGT1A1, UGT1A3, UGT1A6, ULK2, UROD, VAV2, VDAC1, WNT1, WNT9A, YWHAQ

Column: Table_5.xlsx-Table_S5_GSEA-ABCC1
Caption: Click here for additional data file
Genes (125): ABCC8, ABL1, ADCY1, ADCY2, AKR1B1, AKT3, AMPD2, APOC3, APOE, ASAH1, ASNS, ATP6V1E2, BDH2, BPGM, C1GALT1C1, C7, C8A, CACNA1C, CAMK2B, CASP1, CD40LG, CDIPT, CER1, CFL2, CHERP, CHIT1, CHP2, COL2A1, COX6C, CPEB1, CREB1, CTH, CYP2C19, DAO, DGKG, EHHADH, ETS1, FAS, FBXW8, FLNC, FLT3, FLT4, GPX7, GRIA2, GSK3B, GSTA4, GTF2E1, HLA-DQA2, HLA-DRA, HLA-DRB3, HLA-G, HMGCS2, HRAS, IDH3G, IFNA16, IFNA6, IL13RA2, INPP5J, ITGA11, ITGB2, JAK3, KDR, KRAS, LAMA4, LAMC2, LCMT2, LLGL1, LPAR1, MAP2K1, MAPK14, MAPK3, MLYCD, MYL2, NFATC3, NFKB1, NFKBIA, NTHL1, NUMBL, OGDHL, OR5P3, PC, PHKB, PIK3CA, PIK3R5, PIP5K1B, PIPOX, PLA2G5, PLD1, PLK1, PRF1, PRIM1, PSMB2, PTGS2, RAC1, RFC1, RFT1, RHOD, RPL28, RPS6, RRM1, RXFP1, SCNN1B, SESN2, SHC4, SLC11A2, SLC8A1, SMURF2, STAG2, STX4, SUCLG2, TARS2, TCF7L2, TLR5, TNFRSF1B, TP53, UGT1A1, UGT1A10, UGT1A3, UGT1A5, UGT2B4, UQCRQ, VCAM1, VDAC2, WASF3, WNT7B

Column: Table_5.xlsx-Table_S5_GSEA-ABCD2
Caption: Click here for additional data file
Genes (127): ACACA, ACO2, ACOT8, ACOX2, ADCY1, ADCY4, AKR1A1, AKT1, AMD1, ATG4C, ATM, ATP6V1H, C6, C7, C8G, CACNA1C, CAMK2D, CARD18, CASP1, CD4, CDS1, CFL1, COL3A1, COX15, COX5B, CPT1B, CR1, CTNNA1, CYP26B1, CYP2A6, CYP2C19, DAO, DMD, DOCK2, DPM3, E2F3, EGFR, EGLN2, EHHADH, EIF4G1, FASLG, FLNA, GCDH, GLO1, GNAS, GNPTAB, GPX6, GRIA1, GSTM4, HIF1A, HLA-DPA1, HLA-DQA2, HSPA9, IFNA17, IFNA7, IGLL1, IL22, INPP4B, ITGAV, ITGB1, ITGB3, KIR3DL2, KRAS, LAMA5, LLGL2, LSM8, MAML2, MAP3K7, MAPK1, MAPK12, MAPK3, MAT2A, MCHR1, MT-ATP6, MT-CO3, MUC2, MYLK, NFKBIB, NME4, NOS1, NRAS, NRG2, OR6C1, OXCT2, PAK6, PCK2, PHKA2, PIAS1, PIK3CB, PLA2G12A, PLA2G12B, PLA2G4B, PLA2G4E, PLPP2, PPAT, PRIM2, PSME1, RAB11FIP1, RAC1, RFC3, RPL27A, RRM2, SCNN1A, SEPSECS, SETD1A, SHC3, SLC8A1, SMAD2, SMURF1, SOCS4, SORD, SOS1, STX19, TAF5, TCF7, TGFB3, TNNI3, TPO, TRMT11, TUBB2B, UAP1, UBE2E3, UGT1A3, UGT1A8, VDAC3, WNT7A, WNT8A

Column: Table_5.xlsx-Table_S5_GSEA-ABCB6
Caption: Click here for additional data file
Genes (125): ACAA1, ACAP1, ACOX3, ACSM2A, ACSS3, AKT1, AKT2, AKT3, ALDH7A1, ANAPC7, ASPA, ATG4D, ATP5F1D, ATR, BDKRB1, C5, C8B, CACNA1F, CACNA2D3, CAMK2G, CASP3, CD27, CD40, CHP2, CIITA, COL4A1, COX4I1, CREB3L3, CSNK2A2, CYP2A7, CYP2C19, CYP2C8, DDOST, DGKA, DHRS9, DYNC2H1, EGLN3, ENDOG, EP300, FEN1, FGF10, FGFR3, FLT3, FLT3LG, GCDH, GCLC, GMPPA, GOT1, GRIA3, GSK3B, GSTM4, GTF2I, GUCY2D, GZMB, HLA-DQB1, HMBS, HMGCS1, HSPA5, IFNA8, IL10, IL12A, IL13RA1, IL6, INPP5K, ITGB2, ITPR3, JAK2, KAT2B, KCNMB3, KDELR1, KRAS, LAMB1, LDHAL6B, LEP, LPAR4, LSM1, MAOB, MAP2K1, MAPK1, MAPK3, MCM4, MPST, MT-ATP8, MTFMT, MYC, NFATC4, NFKBIA, NME5, OR6C75, PCK1, PHKA1, PIK3CA, PIK3CD, PIP5K1C, PLA2G4B, PLCE1, PLD2, PLXNA3, PQBP1, PSMC3, PTPRB, RBX1, RELA, RENBP, RFC2, RPS6KA1, RPS6KA2, SELP, SHC3, SMPD1, STAT5A, TAS2R43, TNFAIP3, TRAF6, TUBA1B, TUBAL3, UBA52, UBE2J2, UGT1A10, UGT1A7, VANGL2, VCL, VTI1B, WNT7B, WNT8B

Column: Table_5.xlsx-Table_S5_GSEA-ABCB7
Caption: Click here for additional data file
Genes (123): ABL2, ACACB, ACOX3, ACSM5, ACTG1, ADCY3, AGRN, AICDA, ALDH1B1, ALDH6A1, ANAPC5, ANAPC7, AOC1, ARRB2, B4GALT6, BECN2, BET1, BMP8A, C8G, CACNA1D, CACNA1G, CCL18, CD247, CD59, CD74, CDKN2A, CHIA, CHP2, CLDN17, CNOT6L, CNTF, COX6B1, CP, CPE, CREB1, CTLA4, CTNNB1, CTSH, CYP27A1, CYP2C8, DLL4, DPYS, DRD1, DYNC1H1, E2F2, ELANE, FCGR3B, FGF11, FGFR1, FLNB, FLOT2, FLT3LG, GRB2, GRIA2, GSTK1, GSTM3, GTF2H4, IFNA10, IL1A, IL4, IRF3, ITGB3, JAM2, KMT5C, KRAS, LAMB2, LCK, LDHA, LDHAL6A, LHPP, LIG1, MAOA, MAPK1, MAPK14, MAPK3, MCM2, MGAT4B, MYL5, NCK1, NEFL, NFKB1, NGF, NME1, NRAS, OR10AG1, ORC6, PAK6, PCCA, PFKP, PIK3R5, PLA2G1B, PLA2G2F, PLA2G4E, PLPP3, POLD4, PRKACA, PSMB5, PTDSS2, RAC1, RBMX, RPL30, RPS6KA3, SESN3, SLC27A2, SLC8A3, SPN, STAG3, SUGT1, SYNJ1, TARS1, TAS2R40, TRAF6, TYRP1, UGT1A10, UGT1A6, UGT1A8, UQCRQ, VAV1, WNT2, WNT2B, WNT5B, WNT8A, XPC

Column: Table_5.xlsx-Table_S5_GSEA-ABCA8
Caption: Click here for additional data file
Genes (122): ABL1, ACACB, ACSL1, AKT2, AKT3, ALDH2, ALDH7A1, ALG6, ANAPC2, ANAPC5, AP1G1, AP2A2, ASAP2, ATG3, ATIC, ATP5F1D, ATP5PD, ATP6V0D2, C8B, CACNA1D, CACNA2D2, CALML5, CAMK2A, CBR1, CCL17, CCND1, CHEK2, CLDN17, COL4A2, CPS1, CR2, CTNNA2, CYP2B6, DARS1, DCTN4, DGAT1, DNMT3L, DRD2, DTYMK, EGF, EXOSC6, FEN1, FGF12, GDF5, GMPPB, GNAI1, GNAQ, GPX5, GRB2, GRIA1, GRK7, GSTM3, HIP1, HLA-DPB1, HLA-DQB1, HLA-DRB4, HSPA4, IKBKG, IL5, INMT, IRS1, ITGB1, KRAS, L2HGDH, LAMB3, LIPC, LSM4, MAP2K7, MAPK12, MAPK3, MAPK8, MUTYH, MYC, NFATC4, NFKB1, NFKBIA, NPL, NRAS, OLR1, OR6C76, OTUD5, PGM2L1, PGR, PIK3CB, PIK3R5, PIP5K1C, PLA2G2F, PLCD3, PLCD4, PRF1, PRKX, PRLR, PSENEN, PSME2, PTPRC, RAC1, RAET1L, RASGRP3, RPL36, RUNX1, SERPINA5, SETD7, SHC3, SLC25A17, SLC8A1, SPTLC2, TAS2R41, TAT, TBPL1, TCF7L2, TNFRSF1A, TRAF3, TUBA3C, TYMP, UGT1A7, UGT2A3, ULK3, VTI1A, WNT11, WNT3, WNT8B, XPA

Column: Table_5.xlsx-Table_S5_GSEA-ABCA4
Caption: Click here for additional data file
Genes (121): ACAA1, ACACA, AGL, ALDH3A1, ALDH7A1, ANAPC4, AP2A2, APAF1, APPL1, ARRB2, ATP6V0E1, BDKRB2, BDNF, C4B, CACNA1C, CACNA1S, CAMK2B, CAPN2, CCL20, CD14, CDKN1A, CHP2, CNTFR, COL4A4, COX7A2L, CPT2, CTPS1, CTSG, CYP2B6, DAXX, DCLRE1C, DGKI, DLL3, DNM3, DPYD, DRD3, DYNC1I2, EDNRA, EGF, EIF4A3, EIF4E1B, FAS, FCGR2A, FGF13, FGG, GABARAP, GAD2, GRK7, GSTM2, GTF2H2, GTF2H3, HARS2, HIBADH, HLA-DQA1, HLA-DRB5, HLA-E, IFNA13, IFNA21, IL10, ITPKA, LAMC1, LIG1, LSM7, MAD1L1, MAN2A2, MAPK1, MAPK3, MAPK8, MIF, MPV17, MYL2, NDUFA2, NFAT5, NFATC3, NFKBIB, NME2, NRAS, NTNG1, OR6C70, P4HA3, PARD6B, PARP1, PCYT2, PIK3C3, PIK3CD, PIK3R5, PLA2G4B, PRKACB, PRKX, PSMB4, PSTPIP1, RASSF5, RPS20, SELPLG, SGCD, SGK1, SHC3, SHC4, SKP1, SLC8A1, SMAD2, SOS1, SPTLC1, TAS2R39, TDO2, TOLLIP, TRAF6, TREX1, TSNARE1, TUBB8, TXNDC12, UBE2L3, UBE2QL1, UGP2, UGT1A4, UGT1A6, UGT1A8, WNT10B, WNT2, WNT2B, YWHAB

Column: Table_5.xlsx-Table_S5_GSEA-ABCC8
Caption: Click here for additional data file
Genes (117): ACAA1, AKR1A1, AKT3, ALDH1B1, ARRB1, ATP1B4, ATP5MC3, ATP6V1C2, C4A, CAMK2A, CAMK2D, CBR3, CCL17, CCL19, CD55, CDKN2A, CDS1, CHP2, CHRD, COX5B, COX7A2L, CPT2, CR1, CSK, CTNNB1, CTSE, CTSL, CXCL11, DAPK3, DCTN1, DGUOK, DKK2, DRD1, DRD4, DVL1, EARS2, EGF, EGFR, FASLG, FHIT, GALK2, GNAI2, GPX1, GRB2, GSK3B, GSTM2, GTF2H1, HAAO, HLA-DQA2, HLA-DRB1, HLA-DRB3, HLA-DRB4, IFNA14, IKBKG, IL10, IL1A, ITGB2, ITGB3, ITGB4, JAK1, LAMA4, LAMB4, LCLAT1, LSM8, MAD2L1, MAGI1, MAN1A1, MAP2K6, MAPK1, MAPK14, MAPK3, MCM3, MT-ATP6, NAA80, NDUFA3, NFKB1, NFKBIA, NGFR, NSD3, OR5J2, P2RX7, PAK1, PIAS1, PIK3C2B, PIK3R5, PIPOX, PKLR, PLA2G2F, POLA1, POLR1C, PPP1R1A, PRKACG, PRKCZ, PRL, PSTK, RELA, RPS19, RPS6KB1, SEM1, SEMA6A, SF3A3, SMPD3, SOCS1, SSBP1, STK11, STX8, TAS2R14, TCF7L2, TGFB2, TNNI3, TUBA8, UGT1A5, UGT1A7, UGT2A3, UMPS, WNT3, WNT5A

Column: Table_5.xlsx-Table_S5_GSEA-ABCC10
Caption: Click here for additional data file
Genes (117): ACTB, AGPAT3, AKR1B1, AKT1, AP2B1, ARAF, ARRB1, ATP5MC3, ATP6V1C2, BUB1, C6, CACNA1F, CAMK2G, CCL21, CDH2, CDK7, CHP2, CIRSR, CNOT9, CPT1B, CREB5, CRK, CSNK2A1, CTNND1, CYP2U1, DAPK2, DDX46, DRD5, DUSP1, DYNC1I1, EHMT1, EIF4E2, ENTPD8, FAR1, FBP2, FGF19, FLNC, GATM, GFUS, GNAI1, GNAS, GNRHR, GPAT3, GPX2, GUCY1B1, GZMB, H4C15, HLA-DQB1, HLA-DRA, HLA-F, HRAS, HSD17B8, HSPD1, IFNA16, IFNA6, IKBKG, IL18, INSR, ITGB4, ITGB5, ITPKB, KCNJ11, KDSR, KRAS, KYNU, LAMA5, LAPTM4A, LCP2, MAN2A1, MAPK1, MAPK12, MCM6, MYL10, NDUFA1, NFATC3, NFKB1, NFKBIB, NFKBIE, NRAS, OR52A1, OXCT2, PIK3C2G, PIK3R5, PNMT, POLR3C, PPP1CC, PRKACA, PRKAG3, PRKX, PSMC1, QARS1, RAC1, RELA, RPS18, RPS6KA1, RPS6KB2, RRM2, SGCG, SH2B3, SI, SLC9A1, SMURF1, SOCS1, STK4, STX1B, TAB2, TGFB2, TPO, TUBA4A, UCK2, UGT1A4, UGT1A6, UGT2A3, UGT2B17, WNT11, WNT5A, WNT6

Column: Table_5.xlsx-Table_S5_GSEA-ABCB10
Caption: Click here for additional data file
Genes (113): AADAT, ACOX1, AGPAT4, AKR1C2, AKT1, AKT3, ALDH1A1, ALDH2, ANGPTL4, AP2A1, APC, ARAF, ATP5MC2, C5AR1, CALML3, CALML5, CAMK2B, CAPN1, CAPN2, CCL20, CCL23, CCND1, CD8A, CDKN1A, CHP2, CREB5, CRKL, CSK, CTNNB1, CYP2A13, DAO, DAPK1, DCT, DCTN4, DDX3X, DLL1, DRD1, DRD2, DUSP2, EARS2, EGFR, EPOR, FBXW11, FLNA, GM2A, GNAI2, GNAS, GPX3, HLA-DPA1, HLA-DRB5, HLA-E, HRAS, IFI30, IFNE, IKBKG, ITGB3, ITGB6, ITPK1, JAM2, KIR2DL5A, KLRK1, KRAS, LAMB1, LDHAL6A, LIG1, LSM4, MAPK1, MAPK14, MAPK3, MCM5, MGLL, MMUT, MYL5, NCK2, NECTIN3, NFAT5, NFKBIA, NFKBIB, NME3, OR4M2, PFKM, PGM1, PIK3CG, PIP4K2A, PLA2G1B, PLA2G2F, POLE2, PPP1CA, PRF1, PRKAB2, PRKACA, PRKACB, PSMB7, RBM25, RELA, RELN, RPS4X, RUNX1, SETDB1, ST6GAL1, STUB1, STX17, TGFB1, TJP1, TK1, TLR7, TNFRSF13B, TNNC1, TRHR, UGT1A1, UGT2A1, UGT8, VEGFA

Column: Table_5.xlsx-Table_S5_GSEA-ABCB9
Caption: Click here for additional data file
Genes (113): AADAT, ABCD1, AKR1C1, AKT2, AQP2, ASAH2, ATP5MC1, AXIN1, B4GALT3, BBC3, C5, CACNA1C, CACNA2D2, CALML5, CAMK2D, CAMK4, CCL22, CCND1, CD8B, CDIPT, CDKN2A, CMAS, CNOT1, CSF2RB, CSNK2A2, CTLA4, CUL4A, CYP3A7, DRD5, ECI2, EEA1, EP300, EPRS1, FAS, FCGR3A, FLNB, GAB2, GBE1, GNAQ, GNRH2, GPAT4, GUCY1B1, H2AB3, IDH2, IFNA7, IFNG, IKBKE, IL11, IL2, IL3RA, IL6, IRS1, IRS4, ITGB5, ITGB7, LAMP1, LCMT1, LFNG, LPL, LTA4H, MAPK1, MAPK12, MAPK3, MAPK7, MAPK8, MCCC2, MT-ATP8, MYL2, NFKB1, NMUR2, NRAS, OR51S1, OTC, PFKL, PGS1, PIK3C2A, PIK3R5, PIP4K2C, PKM, PLA2G2D, PLCG1, POLD1, POLR3G, PPP1CB, PRKAA2, PRKACG, PRPF40A, PSMC2, PTEN, PXN, RAC1, RELA, RETSAT, SGCA, SLC27A2, SRGAP3, STK36, TCF7, TCIRG1, TGFB1, TGFB2, THBS1, TK2, TLR8, TPH2, TUBA1C, UBE2G2, UGT1A4, VAV2, WNT10B, WNT6, YWHAB, ZBP1

Column: Table_5.xlsx-Table_S5_GSEA-ABCA13
Caption: Click here for additional data file
Genes (111): ACMSD, ACOT12, ACTB, AKT2, ALDH9A1, ALG5, APAF1, ATP5PB, ATP6V0E2, AXIN2, BCAT1, BDKRB1, BTRC, CACNA1S, CAMK2G, CAPN1, CBLB, CCL19, CCNA2, CD247, CD40LG, CDKN2B, CNOT10, CPT1A, CSF2, CSF2RA, CTSO, CUL4B, CXCL10, CXCL12, CYP1A1, DECR2, DYNC2LI1, ECI1, EGF, EP300, EPAS1, FARS2, FASLG, FGF20, GADD45A, GNAS, GNRH1, GPX4, GRB2, GRK1, GUCY1A1, HLA-DPB1, HLA-DRB1, HLA-DRB4, IFNA8, IKBKG, IL3, ITGAV, ITGB6, ITPR1, JAG1, L1CAM, LDHC, LPL, LYPLA1, MAPK3, MARCKSL1, MYC, MYH9, MYL2, NFKB1, NFKBIA, OR4N2, PDE3B, PGM3, PIK3R1, PIK3R3, PKLR, PLA2G12A, PLCG2, POLD2, POLR3D, POLR3F, PRKAB1, PRKACA, PRKACB, PRODH2, PSMB6, PTEN, PTGES, RAC1, RAPGEF3, RDH12, RPS4Y1, SETD2, SGCB, SSTR2, STK36, TAF4B, TGFB1, THOC3, TNNI3, TPO, TRAF2, TRHR, UGT1A1, UGT1A3, UGT1A9, UGT2B15, UPP1, VAPA, VAV2, VEGFC, WNT5B, YWHAB

Column: Table_5.xlsx-Table_S5_GSEA-ABCA9
Caption: Click here for additional data file
Genes (113): ACSL3, AGTR1, AKT3, ALDH3A2, APAF1, ARAF, AREG, ARHGDIA, ARPC5L, ATP5F1E, ATP5PD, ATP6V1H, AUH, B4GALT2, BCL2, BDNF, C4BPB, CACNA1F, CALML3, CARD9, CASP8, CCL16, CCR10, CDH1, CDKN2A, CFL2, CLDN18, CSF1R, CYP1B1, CYP3A7, DKK4, EDNRB, EGFR, ERCC8, EXOSC7, FABP1, FOXO3, FZD10, G6PC2, GAPDH, GGA2, GLI1, GNPDA1, GPX1, GPX5, GSTM5, GUCA1B, GZMB, HLA-DPA1, HLA-DQA1, HLA-DRA, HLA-DRB3, HLA-DRB4, HRAS, IDH1, IFNA10, IL23R, INSR, INSRR, ITGB1, ITGB4, ITGB7, ITPR2, KRAS, LAMC2, LRAT, MAML3, MAPK1, MAPK8, MARS1, MCM7, MYC, MYL10, MYL5, MYLK, NCK2, NFKBIB, OAT, PCK2, PIK3R2, PIK3R3, PIP4K2C, PLA2G1B, PLD1, POLE, PPP2CB, PRKAA1, PRKAA2, PRKACA, PRKACB, PRKACG, PRKG1, PRUNE1, PSMB8, PTK2B, RELA, RIPK3, ROCK2, RPS5, RPS6KA1, SCP2, SETDB2, SNU13, SOS1, SSTR3, TAS2R38, TCF7L1, TGFB2, TH, TNFRSF10B, UBE2G1, UGT1A3, UGT2A1

Column: Table_5.xlsx-Table_S5_GSEA-ABCB5
Caption: Click here for additional data file
Genes (107): ACSL4, ADCY4, ADPRM, AP2A1, ARHGAP5, ARHGDIB, ARPC5L, ATP6V1E2, BCAT2, BUB1, C4BPA, CAD, CAMK2A, CCNH, CD4, CD40, CDC23, CDK4, CFL1, CKM, COX4I1, COX5A, CPT1A, CPT1C, CSF2, CSF3, CSNK2B, CTSV, CYP3A43, DAG1, DDB2, DGKQ, DHH, EGFR, ENDOD1, ENO3, FAH, FCGR2B, FOXO3, GANC, GMPPA, GNAS, GNB1, GPX1, HACL1, HDAC1, HLA-DQA2, HLA-DRB1, HLA-DRB4, IFNA13, IFNB1, ITGAV, KRAS, LAMC2, LSM3, MADCAM1, MAP3K14, MAPK1, MAPK8, MGAT5B, MINPP1, MYH10, MYH11, MYL5, NFAT5, NFATC2, NFKBIA, NRAS, OPLAH, OR52R1, PDGFA, PHKB, PIK3R5, PKM, PLA2G2D, PLOD3, PNPLA3, PPP2CA, PRKAA1, PRKACB, PRKACG, PRKG2, PRPF40B, PSMA6, RAB5A, RDH11, RPL22L1, RUNX1T1, SMO, SMURF1, SOS1, SSTR1, STAT5B, STS, TAB2, TCF7, TGFB1, TGFB2, TGFBR2, TICAM1, TUBB1, UBE2I, UGT1A10, UGT1A3, VCL, VEGFB, WNT5B

Column: Table_5.xlsx-Table_S5_GSEA-ABCG5
Caption: Click here for additional data file
Genes (108): ACTG1, ACY1, ALG9, AP3M1, APAF1, APC, ARHGEF4, ATP1A1, BCAR1, BCKDHA, BCL2, C4B, CALM3, CAMK2A, CAMK2B, CBL, CCL21, CD55, CDIPT, CDS2, CES1, CHEK1, CHUK, CIITA, CMPK2, CSF1R, CTNNA2, CYP4A22, DIS3, DYNC1LI1, ECSIT, ENO2, FZD5, G6PC1, GCLM, GNAI1, GNAI3, GNAS, GPI, GRB2, GSTK1, GSTM5, GTF2H4, GTSE1, GUCA1A, HCLS1, HDAC2, HLA-DPB1, HLA-DQB1, HLA-DRA, HLA-DRB5, HRAS, HSD17B10, IL33, IL4, IPPK, IRF3, ITGAV, ITGB1, LSM2, MAPK1, MAPK14, MAPK3, MAPKAPK3, MYC, NDUFA2, NFATC1, NFKBIE, NRAS, NSD1, PAK5, PCK1, PCK2, PDE3A, PDE4B, PDGFC, PHKA2, PIAS1, PIK3CG, PIP5K1C, PLD1, PLD2, PLPP1, PPP2R1A, PRKACA, PRKACG, PRLR, PSMA7, PTPRZ1, RELA, RPL26L1, SH3GLB1, SOCS1, SOCS3, SOS1, STRADA, SYMPK, TAS2R20, TCIRG1, TGFB1, TGFBR1, TNNC1, TP53, UBA7, UGT1A5, UGT1A8, UGT2A1, VEGFA

Column: Table_5.xlsx-Table_S5_GSEA-ABCG8
Caption: Click here for additional data file
Genes (110): APH1A, ARAF, ATP6V0D2, ATP6V1D, BCL2L1, C4A, CACNA2D2, CACNA2D4, CAMK2D, CCL23, CCND1, CD3D, CDC42, CDKN2A, CNTN1, CTNNB1, CTSC, CYP2A6, DGKQ, E2F3, ENO3, EZR, FABP4, FBXO5, FGF9, FH, GGT6, GLI1, GMPPB, GNAI3, GPX2, GTF2H3, H4C14, HLA-DQA1, HLA-DRB3, HLA-DRB5, ID3, IFIH1, IFNA14, IKBKG, IL5, INPP4B, IRS4, ITGB1, ITGB5, ITPR1, KRAS, LAMA2, LAMB2, LCK, MAPK1, MAPK12, MAPK3, MCCC1, MET, MOGS, MYL10, NCSTN, NDUFA3, OR51F2, PDE4C, PDGFB, PEX1, PGAM4, PHKA1, PIK3CA, PIK3R3, PIK3R5, PIPOX, PLA2G12A, PLA2G1B, PLCB2, PLPP2, POLR1E, PRKACB, PRKG2, PRKX, PRL, PSMB1, PYCARD, RAB5C, RELA, RPS6, SAT2, SHC3, SIAH1, SOCS3, SOX17, SRD5A2, SRSF8, STAT5A, TAS2R50, TCF7L2, TGFB3, TGFBR2, TNF, TNFRSF13C, TP53, TPM4, UBA1, UBE2H, UGP2, UGT1A10, UGT1A7, UGT1A9, UNC5A, UQCRHL, VPS4A, WEE2, WNT16

Column: Table_5.xlsx-Table_S5_GSEA-Unnamed_46
Caption: Click here for additional data file
Genes (102): ACTB, ACTC1, ADH7, AGPAT1, ALDH9A1, ANPEP, ARFGAP3, ARHGEF2, ARNT, ATP4B, BDKRB2, C5AR1, CACNA1S, CAMK2B, CCNA1, CCND1, CD3E, CDKN1B, CDS2, CLDN16, CPT1C, CSF1, CSF2RB, CSNK2A1, CTNND1, CYP2A7, DGKB, DTX4, DUSP7, E2F2, ENO2, EP300, FGF8, FOXO1, FOXO3, FUT8, GBA1, GNA15, GNAI2, GNAO1, GPX3, GSTA1, H2BC3, HLA-DQA2, HRAS, IFNA16, IFNA5, IGSF5, IKBKG, IL10, IL13RA1, IL18, IL22RA2, ITGB6, KCNMB2, KRAS, LAMB2, LAMB4, MAP3K14, MAPK1, MAPK14, MCM2, MYL10, NAT2, NDUFA1, NLGN2, NT5C1A, NUDT12, OR13H1, PAK6, PDE3B, PGM1, PIK3CA, PIK3CB, PIK3R1, PIK3R5, PKP2, PLD2, POLR3GL, PRKCB, PRPH2, PSMA8, RAC1, RPLP2, SEC61A2, SF3A2, SGO1, SLC25A6, SMAD5, SOS2, SRD5A1, STK11, SUFU, TAS2R45, TCF7L1, TIAM1, UBE2J2, UGT1A8, UQCRQ, VEGFA, VEGFC, VEGFD

Column: Table_5.xlsx-Table_S5_GSEA-Unnamed_47
Caption: Click here for additional data file
Genes (97): ABCD4, ACTG1, ADCY8, ADH6, AGPAT2, ALDH3A2, AP3D1, ARAF, ARPC1A, ASH1L, ATP5F1D, ATP6V0E1, ATP6V1A, ATP6V1D, BIRC2, BMP4, CALML3, CAMK2G, CCL22, CD82, CDKN1A, CFH, CLDN23, CNOT6, COX7B2, CSF1, CSH1, CSNK2A2, CTNNA1, CYP3A43, CYP4A22, DDIT4, DGKB, DGKG, DNAI1, DNM2, FABP2, FARP2, FGF7, GGT7, GNA11, GPX4, H2AX, HBEGF, HLA-DQB1, HLA-DRB3, HLA-F, IFNA4, IKBKG, IL1B, IL6, ITGB7, ITPR1, ITPR2, KIR2DL5A, MAPK12, MAPK8, MFNG, MGAT1, NFATC4, OR9K2, PAK1, PDE4A, PDGFRA, PIK3CA, PIK3CB, PIK3CD, PIK3R2, PIK3R3, PIK3R5, POLR3A, PPARA, PPP3CB, PRKACA, PRKX, PTPN11, PTTG1, RAF1, RBX1, RELA, RND1, RPL22, SKP1, SMNDC1, SOS1, SPP1, TAS2R8, TGFBR1, TNFRSF10A, TPR, TUBA3D, UGT1A6, UGT1A7, UGT2B10, UQCRHL, UTS2R, VEGFB

Column: Table_5.xlsx-Table_S5_GSEA-Unnamed_48
Caption: Click here for additional data file
Genes (96): ABCD3, ADAR, APAF1, ATP1A3, ATP4A, ATP6V1C2, BCAS2, BCL2, BCL2L1, BDKRB1, CACNA2D4, CALM3, CALML3, CALML5, CAMK2A, CAMK2D, CCND1, CD164, CD3G, CDC27, CDH2, CEL, CFB, CKMT1B, COL11A1, CSNK2B, CYP4F3, CYP7B1, DCT, DCTD, DGKA, DGKG, DHRS4, DUSP5, EGF, EZR, FAS, FGF6, FST, GNAI1, GNG13, GSTA1, GSTA2, GSTO2, H2AZ1, HLA-DRB1, HLA-E, HRAS, HSPA6, HSPA8, IFNA2, IKBKG, IL3RA, IRS2, ITGAV, ITPR2, KLRC3, KRAS, LAMB3, LDHB, MAPK1, MAPK14, MYC, NCK2, NFATC4, NRXN3, NUDT2, PCK1, PIK3CA, PIK3CB, PIK3CD, PLA2G1B, PLCB1, PLCG1, PRKACB, PRKACG, PRKCA, PRLR, PTEN, PYDC1, RBPJL, RELA, RPL23A, SLC25A5, SUFU, TAS2R46, TGFB2, TGFBR2, TLR4, TP53, TRAF2, TRAF6, UGT2B7, VDAC1, VEGFC, YES1

Column: Table_5.xlsx-Table_S5_GSEA-Unnamed_49
Caption: Click here for additional data file
Genes (96): ADAM10, ADCY9, ALCAM, ALDH1A3, ALDH3A1, APC, ARF6, ATP5F1A, ATP6V1H, AXIN1, BDKRB2, BMP2, CALM3, CAMK2B, CAMK2G, CBLC, CCNA1, CD40LG, CDC25B, CDC27, CDK2, CDK6, CDKN1B, CPB2, CSF3R, CSNK1A1, CTNNA3, CXCL12, CYP1A1, DGKI, DUSP6, FADD, FASLG, FBXW11, FGF23, FGF5, G6PC2, GAPDH, GGT5, GJD2, GMPR2, GNA12, GPAT2, H2BC5, HLA-DRA, HLA-DRB4, HRAS, IFITM1, IFNGR2, IL3, ITGB1, LAMC1, LAMC3, LSM2, MAGI3, MAPK1, MAPK12, MET, MYBPC3, NCBP2, PEX11B, PIK3CB, PIK3R3, PITX2, PLA2G4E, PLCG2, PLPP3, POLR2B, PPP3CA, PRKAB2, PRKX, PRL, PTK2B, PYCR3, RAF1, RIGI, RPL18, SCP2, SORT1, STAT5B, TAS2R7, TCF7L1, TCF7L2, TGFB1, TGFBR1, TGFBR2, TNFRSF10D, TNNC1, TRAF6, TUBB6, UGT1A6, UGT1A9, UGT2B4, VDAC2, VEGFB, VPS36

Column: Table_5.xlsx-Table_S5_GSEA-Unnamed_50
Caption: Click here for additional data file
Genes (96): AKR1D1, ALDH3B1, ARAF, ARPC5L, ATF6, ATP1A2, ATP5PF, ATP6V1E1, BMP2, C2, CALML3, CAMK2D, CCND1, CD4, CD46, CD59, CDC25C, CDK4, CHEK1, CHRM1, COL11A2, COL1A1, CSF2, CSNK1D, CYP1A2, DCP2, DGKA, DUSP3, EP300, FGF18, G6PD, GAA, GAMT, GLI2, GNA13, GNAI2, GNAI3, HGSNAT, HSP90AA1, IFNA1, IL4, ITGA10, LAMA3, LAMC1, LCP2, LIPF, LTC4S, MAOB, MAP3K2, MAVS, MSH2, NCK1, NFATC3, NFATC4, NFKB1, NGF, NPBWR2, PARD6B, PDE6C, PEX19, PIAS4, PIK3CD, PIK3CG, PLCB2, PLCE1, PLCG1, PLCZ1, POLR2A, PPARA, PPP1R12B, PPP2R1B, PRKAB1, PRKACG, PRKCB, PRPF8, PRPH, PTPRM, RBX1, RELA, RPL18A, SELE, SLC25A4, SLIT1, TAS2R13, TCF7L1, TGFB3, TJP1, TNFRSF14, TPM3, TPM4, TRAF6, UBE2L3, UCK1, UGT1A5, VDAC1, WAS

Column: Table_5.xlsx-Table_S5_GSEA-Unnamed_51
Caption: Click here for additional data file
Genes (93): ABCA2, ACTC1, ADCY6, ADCY8, ADH7, ALDH3B2, APC, AQP7, ARAF, ATP5ME, ATP5PF, ATP6V1B2, AXIN2, BMP7, CALML5, CAMK2G, CBLC, CCL4L2, CCND1, CD8A, CD9, CDC25A, CDC42, CLDN16, COX7A2L, CRK, CSNK1E, DCK, DDX3Y, DERL1, DGKI, ECH1, EGFR, FCGR2C, FZR1, GGT6, GLI2, GNA11, GPI, GRK1, GSTA2, GSTK1, H3-3B, HLA-DPA1, HSD17B12, HSPD1, IFNE, IL5, IRAK4, IRS2, ITGA10, KIR2DL1, KLRD1, LAMA2, LAMA4, MAPKAPK2, MET, NECTIN4, NHLRC1, NPBWR1, ODC1, PDE6D, PDGFD, PI4KB, PIK3CG, PIK3R1, PIK3R5, PLCG1, PLCG2, PLCZ1, PPARD, PRKAA2, PRODH, PROS1, PYCARD, RAB31, RELA, RPL19, SESN1, SGCD, SLIT3, TAS2R19, TGFB2, TGFB3, TGFBR2, THBS3, TNFRSF10B, TP53, TUBB, UGT2B17, UQCRB, VDAC2, VDAC3

Column: Table_5.xlsx-Table_S5_GSEA-Unnamed_52
Caption: Click here for additional data file
Genes (96): ACTG1, ADCY1, ADCY3, ADCY7, ADCY9, ADH6, AKR1C2, ALDH4A1, ALDH9A1, ALYREF, AMHR2, ATP6V1B1, BTRC, C1S, CBLC, CCL24, CD40, CD8A, CD8B, CDC20, CDC6, CDK4, CHRM2, CLCF1, CLDN23, COX6A2, CSK, CXCL8, CYCS, DNASE2B, E2F3, EXOSC9, FGF3, GGT7, GLI3, HLA-DRB1, HLA-DRB5, HRAS, IDE, IDH2, IFNE, KRAS, LAMA5, MAOA, MET, NFATC2, NFATC3, NFKBIB, NRG4, OR51B5, PAK5, PDE4D, PHOSPHO1, PIK3CA, PIK3CG, PIK3R1, PIK3R2, PIK3R3, PIP5K1C, PLA2G4E, PLCB2, PLCG2, PLIN1, POLR2D, PRKAA1, PRKCG, PRLHR, PTCH1, PTK2B, RAB11A, RALGDS, RELA, RPL21, SDHA, SERPINF2, SGCD, SGCG, SH2B2, SHC1, STAT5B, TAB2, TAS2R10, TBK1, TGFB1, TGFB3, TGFBR1, THBS2, TNFRSF10C, TRAF6, TUBB2B, UBE2N, UGT2B10, UGT2B15, UGT2B17, VDAC3, YWHAZ
